Paper: PMC9748619
Gene lists read by software from the paper's tables and supplementary files (Rummagene). Names were converted to human gene symbols, whatever the organism studied; row order is not kept.

Column: fphar-13-1059365.nxml--Gene_name; fphar-13-1059365.pdf-3-Gene_name
Caption: these genes through Genecard, reviewed several literatures, and finally selected the genes showed in **Table 5**  Differential genes identified from RNA-Seq analysisANGPTL4BMP6CAVIN2GPR78HFM1HIST1H1BNDRG1PCDHA12PLPPR4TENM4TLE3
Genes (11): ANGPTL4, BMP6, CAVIN2, GPR78, H1-5, HFM1, NDRG1, PCDHA12, PLPPR4, TENM4, TLE3
